Paper: PMC194616
Gene lists read by software from the paper's tables and supplementary files (Rummagene). Names were converted to human gene symbols, whatever the organism studied; row order is not kept.

Column: 1475-2867-3-15.nxml--Unnamed_0
Caption: CCN family of genes presently consists of six members in human also known as: Cyr6**1**  The CCN family of proteinsCCN1CCN2CCN3CCN4CCN5CCN6
Genes (6): CCN3 CCN1 CCN5 CCN2 CCN4 CCN6
